Paper: PMC3645466
Source: Rummagene, which extracts columns of genes from supplementary tables. Genes are given as human symbols even where the study used another organism, and not in the table's order.

Column: v1.xml-Table_1-Gene_Name
Genes (13): ZRSR2, SRSF2, SF1, U2AF1, U2AF2, SAP130, HCFC1, SRSF6, PRPF40B, PRPF8, SON, LUC7L2, SF3B2
